Paper: PMC10559219
Gene lists read by software from the paper's tables and supplementary files (Rummagene). Names were converted to human gene symbols, whatever the organism studied; row order is not kept.

Column: main.nxml--Symbol
Caption: Fig. 1A. A total of 869 lncRNAs (Fig. 1 B–C) and 21 m6A-related genes (**Table 3**)  The significant differential expressed m6A-related genes in the cholangiocarcinoma (CCA)FTOYTHDC1YTHDF1VIRMAHNRNPA2B1IGF2BP2HNRNPCRBM15BRBMXMETTL3YTHDF2WTAPRBM15METTL15YTHDC2ALKBH5YTHDF3IGF2BP3IGF2BP1ZC3H13METTL14
Genes (21): RBM15, HNRNPA2B1, YTHDC2, RBM15B, RBMX, IGF2BP3, METTL15, YTHDF2, IGF2BP1, ALKBH5, YTHDF3, IGF2BP2, YTHDF1, FTO, VIRMA, WTAP, METTL3, ZC3H13, METTL14, HNRNPC, YTHDC1
